Paper: PMC8777520
Source: Rummagene, which extracts columns of genes from supplementary tables. Genes are given as human symbols even where the study used another organism, and not in the table's order.

Column: 12672_2021_436_MOESM2_ESM.docx-0-Target_gene
Caption: Additional file 2: Supplementary Table 2: The list of upstream miRNAs of five immune-DEmRNAs for hepatocellular carcinoma (DOCX 20 KB)
Genes (5): TRAF2 APLN MMP9 TNFRSF4 CCL20

Column: 12672_2021_436_MOESM1_ESM.docx-0-Gene_ID
Caption: Additional file 1: Supplementary Table 1: The list of immune-related, differentially expressed mRNAs (immune-DEmRNAs) for hepatocellular carcinoma (DOCX 21 KB)
Genes (44): MBL2 TLR4 CD24 RSAD2 INHA IL32 CCL20 CXCL12 IRF8 SKAP1 CD1D JAG2 CD34 TCF7 CCL2 TRAF2 CCL4 CKLF CTSE FCN2 RPS19 MMP9 RAB3D GBP2 LIG1 CHST4 IKBKG NFIL3 SEMA7A PTGDR2 TREM2 APLN HAMP CALCA APOA1 SAA1 CCL25 TNFRSF4 PDCD1 CD4 CCR1 APOA4 CD7 THY1
